Paper: PMC3746758
Gene lists read by software from the paper's tables and supplementary files (Rummagene). Names were converted to human gene symbols, whatever the organism studied; row order is not kept.

Column: v1.xml-Table_I-Symbol
Genes (19): CXCL1, TPSB2, IL13RA2, HDC, TNFSF13B, CA2, ADAMDEC1, ALOX15, KRTAP3-2, SPP1, CLEC7A, HRH1, BATF, SLC26A4, KRT16, CXCL6, MMP12, CXCL2, BCL2A1
